Paper: PMC6785899
Gene lists read by software from the paper's tables and supplementary files (Rummagene). Names were converted to human gene symbols, whatever the organism studied; row order is not kept.

Column: 12967_2019_2087_MOESM3_ESM.xls-Sheet1-Table_S3_Gene_list_for_BGI_Oseq-ctDNA
Caption: on BGI Oseq-ctDNA, a panel that involves 508 cancer-related genes (Fig. 1b; Additional file **3**)  Additional file 3: Table S3. Gene list for BGI Oseq-ctDNA
Genes (57): BCOR, ASXL1, APCDD1, AXIN2, BCL2L11, AKT2, BAK1, AXL, BRCA2, EMSY, BCL2L2, ANGPT1, BCL2, ARFRP1, AR, BTG1, BCORL1, ANGPT2, BRAF, ARHGAP35, BRCA1, ARID1A, ATR, ALK, ZNF217, APC, C1QA, ARID5B, ALOX12B, B4GALT3, ABL1, BRIP1, AURKB, AJUBA, ARID2, ARID1B, ACVR1B, BCL2A1, BTK, BMPR1A, AXIN1, BACH1, B2M, ATM, AURKA, ACVR2A, BAP1, ARAF, AKT3, BCR, AKT1, ATRX, BCL2L1, ABL2, BARD1, BCL6, BLM

Column: 12967_2019_2087_MOESM3_ESM.xls-Sheet1-Unnamed_1
Caption: on BGI Oseq-ctDNA, a panel that involves 508 cancer-related genes (Fig. 1b; Additional file **3**)  Additional file 3: Table S3. Gene list for BGI Oseq-ctDNA
Genes (56): CUL4B, DDR1, CEBPA, CDX2, CTCF, CDKN2A, ZNF703, CDK6, CASP8, CD79B, CCND1, CCND3, CUL4A, CRLF2, CHEK1, CREBBP, CTNNA1, CDC73, CDKN1B, CDKN2B, CDH1, CDK8, CDC25C, CBFB, CCNE1, CDKN1A, CDKN2C, DDR2, CHD2, CHD4, CBL, CHD1, CDK2, CDC42, CTNNB1, CBR1, CYLD, CHEK2, CIC, C1R, CDK12, CCND2, CTLA4, C1S, CBLB, CRKL, CRBN, CDK4, DAXX, CSF1R, CD79A, CROT, CFLAR, CYP17A1, CHUK, CARD11

Column: 12967_2019_2087_MOESM3_ESM.xls-Sheet1-Unnamed_2
Caption: on BGI Oseq-ctDNA, a panel that involves 508 cancer-related genes (Fig. 1b; Additional file **3**)  Additional file 3: Table S3. Gene list for BGI Oseq-ctDNA
Genes (57): ESR1, FANCM, EXT1, EGFR, ELAC2, EPCAM, DNMT1, TENT5C, FAT3, ETV6, FGF10, FCGR1A, ERCC2, ZRSR2, ETV1, DOT1L, FCGR2A, FGF14, EDNRA, DNMT3A, FANCI, FANCC, FANCD2, EPHB1, EWSR1, EPHB2, EXT2, FCGR3B, ELF3, FANCA, AMER1, ERBB3, ERCC3, DUSP6, DIS3, EIF4A2, FANCG, EPHA2, FANCF, FCGR3A, ERBB2, FANCE, EPHA3, EPHB6, EGR3, EP300, EPPK1, ERG, FCGR2B, FGF12, EPHA5, EML4, FBXW7, EZH2, FCGR2C, ERBB4, FANCL

Column: 12967_2019_2087_MOESM3_ESM.xls-Sheet1-Unnamed_3
Caption: on BGI Oseq-ctDNA, a panel that involves 508 cancer-related genes (Fig. 1b; Additional file **3**)  Additional file 3: Table S3. Gene list for BGI Oseq-ctDNA
Genes (57): FGF3, GNA13, HRAS, GNRHR, FLCN, H2BC5, HDAC3, GNA11, GATA3, FPGS, HDAC1, FLT1, FGFR4, HSD17B3, FUBP1, GATA2, FNTA, HDAC4, HCK, GNAS, GID4, ADGRA2, FGF7, FGF23, FLT4, H3-5, HIF1A, GRM3, FGFR2, GSK3B, HRH2, H1-2, FOXA2, FGFR3, WT1, GATA1, FH, FLT3, HSP90AA1, FOXA1, GNAQ, FOXL2, HGF, HNF1A, FGFR1, GAB2, HDAC8, H3C2, H3-3A, HDAC2, FGF19, HSD3B2, FGF6, FYN, GRIN2A, HDAC6, FGF4

Column: 12967_2019_2087_MOESM3_ESM.xls-Sheet1-Unnamed_4
Caption: on BGI Oseq-ctDNA, a panel that involves 508 cancer-related genes (Fig. 1b; Additional file **3**)  Additional file 3: Table S3. Gene list for BGI Oseq-ctDNA
Genes (55): IGF1R, IL7R, IGF2, KDR, MAPK8, MDM4, MAX, IKZF1, JAK1, MECOM, MEF2B, IFNAR2, IDH1, KLF4, KDM5A, KLHL6, KIF1B, IKBKE, KIF5B, MAPK3, JAK2, LCK, LRRK2, MAP2K1, HSPA4, JUN, MCL1, LIMK1, MAP2K2, MAP3K13, IRS2, MET, MC1R, MEN1, KIT, KAT6A, KEAP1, IDH2, JAK3, IFNAR1, KDM6A, IRF4, MAP2K4, LYN, ITGB2, KRAS, MAP3K1, MED12, IKBKB, IGF1, INHBA, KDM5C, MAPK1, MAPK8IP1, MDM2

Column: 12967_2019_2087_MOESM3_ESM.xls-Sheet1-Unnamed_5
Caption: on BGI Oseq-ctDNA, a panel that involves 508 cancer-related genes (Fig. 1b; Additional file **3**)  Additional file 3: Table S3. Gene list for BGI Oseq-ctDNA
Genes (53): NFE2L2, MYD88, NFE2L3, MYC, NOTCH2, NEK11, NRAS, KMT2A, MRE11, NOTCH4, KMT2C, NAV3, MS4A1, NTRK2, MYCL, NUP93, NCOA2, MSH3, MYCN, MSH2, MPL, NKX2-1, PARP1, NBN, NOTCH3, PARP2, MSH6, NF2, NTRK3, NSD1, PALB2, NCOA1, PAK3, NKX3-1, NOTCH1, MLH3, PARP3, NF1, MITF, NPM1, MSR1, MSH5, PARP4, MUTYH, NR3C1, PAK5, NCOR1, MTOR, MLH1, MUC1, NFKBIA, MSH4, NTRK1

Column: 12967_2019_2087_MOESM3_ESM.xls-Sheet1-Unnamed_6
Caption: on BGI Oseq-ctDNA, a panel that involves 508 cancer-related genes (Fig. 1b; Additional file **3**)  Additional file 3: Table S3. Gene list for BGI Oseq-ctDNA
Genes (56): RAD52, PRKAR1A, PTPN11, PBRM1, RARB, PRKCB, PRKDC, PNRC1, PSMB1, PTPRD, PRKCG, RAD51, PMS1, RAD51B, PRSS8, PTEN, PIGF, PIK3R2, RAC1, PTCH1, PIK3C2G, RAD21, PMS2, PRKAA1, RARA, PIK3CA, PDGFRB, POLQ, PDGFRA, RAC2, PSMB5, PCBP1, PAX5, PPP2R1A, RAD51D, PIK3CG, PRDM1, PCM1, PML, PHF6, PIK3C2B, RARG, RAF1, RAD50, PDK1, PIK3C2A, RAD54L, RAD51C, PIK3C3, PIK3R1, PTP4A3, PTCH2, PRKCA, PIK3CB, PLK1, PSMB2

Column: 12967_2019_2087_MOESM3_ESM.xls-Sheet1-Unnamed_7
Caption: on BGI Oseq-ctDNA, a panel that involves 508 cancer-related genes (Fig. 1b; Additional file **3**)  Additional file 3: Table S3. Gene list for BGI Oseq-ctDNA
Genes (56): RPL5, RICTOR, SPOP, SMO, SPEN, SOX17, SMAD2, SDHB, SLIT2, SDHAF2, RNF43, RPS6KB1, SMC3, SMARCA4, RNASEL, SETBP1, RUNX1, SOX10, RB1, SEMA3E, RPL22, ROBO1, SOX2, REL, SLAMF7, SOCS1, SOX9, SRC, SMARCB1, SF1, SRD5A2, SMARCD1, ROS1, RHEB, SMAD4, SF3B1, RPA1, RPS14, RXRA, SMARCA1, SDHD, SPRY4, SDHC, SIN3A, SMC1A, SH2B3, RPTOR, ROBO2, RUNX1T1, RXRB, SLC4A1, RXRG, SEMA3A, SMAD3, SETD2, RET

Column: 12967_2019_2087_MOESM3_ESM.xls-Sheet1-Unnamed_8
Caption: on BGI Oseq-ctDNA, a panel that involves 508 cancer-related genes (Fig. 1b; Additional file **3**)  Additional file 3: Table S3. Gene list for BGI Oseq-ctDNA
Genes (56): TNFSF11, SUZ12, TSHZ2, TLR4, TUBD1, TEK, TP53, TERT, TOP2B, TUBG1, TET2, TGFBR2, TIPARP, TBX3, TSC1, TBL1XR1, TOP2A, XPO1, TUBB, TUBE1, VEGFA, XIAP, XPA, STAT4, TRAF7, TNFRSF14, TSC2, TNFAIP3, SRSF2, VHL, VEZF1, U2AF1, TAF1, TMEM127, TNFRSF8, VEGFB, STAT5B, SSTR2, STAG2, TNFSF13B, XPC, SYK, TFG, TOP1, XRCC3, TSHZ3, NSD3, TSHR, TYR, USP9X, STK11, YES1, CCN6, TUBA1A, SUFU, WWP1
